Source: Rummagene, which extracts columns of genes from supplementary tables. Genes are given as human symbols even where the study used another organism, and not in the table's order.

Genes (10): DAZL, DPPA3, FOXL2, NANOG, NR2F2, PIWIL2, PIWIL4, SOX2, TFAP2C, TRIM28
Column: mmc1.pdf-69-Antibody

Paper: PMC12475620
